Paper: PMC4123312
Gene lists read by software from the paper's tables and supplementary files (Rummagene). Names were converted to human gene symbols, whatever the organism studied; row order is not kept.

Column: NIHMS593232-supplement-1.pdf-3-Unnamed_1
Caption: as “drug-resistant clones”, that were 70–300-fold less sensitive to ispinesib than the parental cells, (**Supplementary Results**)
Genes (41): AHCY, ALDH1A3, ATP2B1, CCNC, DDX52, DGCR2, DHX38, DKK1, DMKN, DNMT1, DPH1, EPRS1, ERP44, FHL2, GPATCH4, HACL2, HDAC3, HDLBP, KATNB1, KIF11, LAMA5, LAP3, LTBP4, MELTF, MINPP1, NCAPD3, PLEC, PPME1, PTK2, RAB5IF, RNF149, SARAF, SLC16A3, SUMF2, TAF1C, THOP1, TRIM27, TRIP10, XRN2, YIF1A, ZNF282

Column: NIHMS593232-supplement-1.pdf-4-Unnamed_1
Caption: as “drug-resistant clones”, that were 70–300-fold less sensitive to ispinesib than the parental cells, (**Supplementary Results**)
Genes (22): AGFG1, DLG5, DOCK6, FZD6, GALNT6, HGH1, INCENP, MAD1L1, MBD1, NCS1, NISCH, NR2C1, OGDH, POLE, PRRC2A, SLC12A4, SOX13, SRBD1, TAF1C, TCHP, VIM, VPS72

Column: NIHMS593232-supplement-1.pdf-5-Unnamed_1
Caption: as “drug-resistant clones”, that were 70–300-fold less sensitive to ispinesib than the parental cells, (**Supplementary Results**)
Genes (38): AGFG1, AHCY, ALDH1A3, ATP2B1, CCNC, DGCR2, DHX38, DKK1, DMKN, DNMT1, EPRS1, ERP44, FHL2, GPATCH4, HACL2, HDAC3, HDLBP, KATNB1, KIF11, LAMA5, LAP3, LRP10, LTBP4, NCAPD3, PLEC, PPME1, RAB5IF, RPL32, SS18L1, SUMF2, TAF1C, THOP1, TRIM27, TRIP10, UBXN1, VPS72, XRN2, YIF1A

Column: NIHMS593232-supplement-1.pdf-6-Unnamed_1
Caption: as “drug-resistant clones”, that were 70–300-fold less sensitive to ispinesib than the parental cells, (**Supplementary Results**)
Genes (27): CPSF1, DDX52, DHX35, DPH1, ERC1, FAM222B, FRMD5, GALNT6, GATAD2B, GNB1L, LRRC45, MBD1, MEF2C, MELTF, METTL13, MINPP1, NISCH, OGDH, PHF2, PLEC, POLE, PRRC2A, RNF149, SLC12A4, SLC16A3, SOX13, ZFPM1

Column: NIHMS593232-supplement-1.pdf-7-Unnamed_1
Caption: as “drug-resistant clones”, that were 70–300-fold less sensitive to ispinesib than the parental cells, (**Supplementary Results**)
Genes (44): ACAT2, ACO1, AKT1S1, ALDH1B1, ALYREF, ANKIB1, ANO6, CCNF, CD164L2, CLK1, COPE, CRIM1, DIPK1B, DYNLT3, EDC4, EEF2, EPRS1, EXOC8, FDXR, GLT8D1, HUWE1, KIF11, LSR, MAPK9, MARCHF2, MCOLN1, MED1, MKRN1, MYH14, NFKBIA, P4HA1, PLEKHH1, PLXNB2, PRP4K, RHBDL1, RPS6KA5, RTF2, SERTAD2, SLK, SP3, TRIO, TUBB3, XRCC6, YPEL3

Column: NIHMS593232-supplement-1.pdf-8-Unnamed_1
Caption: as “drug-resistant clones”, that were 70–300-fold less sensitive to ispinesib than the parental cells, (**Supplementary Results**)
Genes (35): ANKRD18A, ARHGAP45, ARHGEF12, ATP1B3, BMP7, CDC42BPG, CNIH1, COL12A1, CPNE7, CPSF2, DCTN2, DICER1, EXO1, GGA3, INTS8, IRF2BP1, KCTD3, KIF11, MCAM, MPZL2, MSI2, NCOA6, NUP188, PABPC4, PDCD11, PDS5B, PHRF1, PRRC2A, RTN4, SSH1, ST14, TIMMDC1, UNC93B1, WASHC2C, ZBED4

Column: NIHMS593232-supplement-1.pdf-9-Unnamed_1
Caption: as “drug-resistant clones”, that were 70–300-fold less sensitive to ispinesib than the parental cells, (**Supplementary Results**)
Genes (35): AP1M1, CARS1, CDCA2, CFL1, DIS3, DKK1, DLGAP5, DNM2, EDC4, EXOSC6, EYA3, FBRSL1, GNS, HERC2, HMGN4, KIF11, MELK, MICU2, MLXIPL, NHSL3, P4HA2, PNPLA6, POLRMT, RARA, ROCK1, SETD3, SMPD4, SRP68, TACC3, TERF2IP, TMEM203, TTC1, TUBB4B, UBC, WDR81

Column: NIHMS593232-supplement-1.pdf-10-Unnamed_1
Caption: as “drug-resistant clones”, that were 70–300-fold less sensitive to ispinesib than the parental cells, (**Supplementary Results**)
Genes (52): ABCA2, ACSL4, ADGRG6, AGPAT5, BCL3, BRCA1, CARMIL2, CCDC50, CHAF1A, CHERP, CYB561, DDX1, DIAPH3, FBXL6, FBXO5, GATA2, HCFC1, HMGN3, HNRNPLL, HYOU1, ITGB4, KIF11, LLGL2, MRPS16, MTMR4, NCAPD3, OGA, OGDHL, PITX1, POLR2B, PSME1, PTRH1, PWP2, RAVER2, RHBDF2, RINT1, RRAS, RTCA, RTL6, SACK1H, SETD2, SF3A2, SH3BP4, SKIC8, SPG7, STC2, TCERG1, TLX3, TRIB3, TRIM23, UHRF1, ZMYM1

Column: NIHMS593232-supplement-1.pdf-11-Unnamed_1
Caption: as “drug-resistant clones”, that were 70–300-fold less sensitive to ispinesib than the parental cells, (**Supplementary Results**)
Genes (43): AP1M1, CARS1, CDCA2, CFL1, CTNNAL1, DIS3, DKK1, DLGAP5, DNM2, DSE, EDC4, EXOSC6, FBRSL1, GNS, HERC2, HMGN4, IGHMBP2, KIF11, KPTN, LAMA5, LAMB2, MELK, MICU2, MLXIPL, MTMR10, NHSL3, P4HA2, PNPLA6, POLRMT, RARA, ROCK1, SCYL2, SETD3, SMPD4, SRP68, TACC3, TERF2IP, TMEM203, TRAPPC8, TTC1, TUBB4B, UBC, UPF2

Column: NIHMS593232-supplement-1.pdf-12-GENE
Caption: as “drug-resistant clones”, that were 70–300-fold less sensitive to ispinesib than the parental cells, (**Supplementary Results**)
Genes (9): ARHGAP29, DKK1, EDC4, EPRS1, KIF11, LAMA5, MELK, NCAPD3, PRRC2A
